Paper: PMC6861351
Gene lists read by software from the paper's tables and supplementary files (Rummagene). Names were converted to human gene symbols, whatever the organism studied; row order is not kept.

Column: 10654_2019_Article_555.nxml--Gene_ID
Caption: We inspected **1**  Top 20 smoking-associated CpGs from 14 previous EWASs considered here for marker sub-selection and their contribution to smoking inference from bloodAHRRPDZD2F2RL3MYO1GGFI1RARAGPR15CACNA1D
Genes (8): AHRR, CACNA1D, F2RL3, GFI1, GPR15, MYO1G, PDZD2, RARA
